Gene lists read by software from the paper's tables and supplementary files (Rummagene). Names were converted to human gene symbols, whatever the organism studied; row order is not kept.

Genes (6): ALK BRIP1 CD74 PPP2R2A PTEN RET
Column: fonc-12-910117.nxml--GROUP
Caption: of alteration in older patients were ROS1, PPP2R2A, CD74, PTEN, RET and ALK ( **Table 2**)  Comparison of rearrangements detected in younger vs older patients with NSCLCROS1EML4MYST3BNIP3LNRG1AAGABKIF5B

Genes (7): AAGAB BNIP3L EML4 KAT6A KIF5B NRG1 ROS1
Column: fonc-12-910117.nxml--GENE_1

Paper: PMC9575317
